Source: Rummagene, which extracts columns of genes from supplementary tables. Genes are given as human symbols even where the study used another organism, and not in the table's order.

Genes (2101): AARS1 ABCA1 ABCB9 ABCD1 ABCG1 ABHD6 ABI3BP ABITRAM ABLIM3 ACAA1 ACACB ACAD9 ACADSB ACD ACOT7 ACOX2 ACP7 ACSF3 ACTA2 ACTMAP ACTR10 ADAM15 ADAM19 ADAMTS12 ADAR ADAT1 ADCY6 ADGRB3 ADGRG1 ADGRG2 ADGRV1 ADO ADRA1B ADRM1 ADTRP AFDN AFF3 AFF4 AFG3L2 AGAP2 AGBL5 AGL AJM1 AK4 AKR1B1 AKR1C1 AKR1C3 AKR7A2 AKT1 ALDOA ALG10B ALKBH5 ALMS1 ALYREF AMD1 AMDHD2 AMFR AMIGO2 AMMECR1 ANAPC16 ANGPTL2 ANGPTL4 ANKFY1 ANKH ANKLE2 ANKRD11 ANKRD12 ANKRD26 ANKRD33B ANKRD36 ANKRD44 ANKRD50 ANKRD52 ANKRD54 ANKRD9 ANLN ANTXR1 ANTXR2 ANXA4 ANXA5 ANXA8 AOPEP AP1B1 AP1G1 AP2M1 AP5S1 AP5Z1 APOBEC3C APOBEC3D APOBEC3F APOL1 APOL2 APOL3 APOL6 APOLD1 APPL1 ARF6 ARHGAP11A ARHGAP28 ARHGAP39 ARHGAP5 ARHGEF11 ARHGEF4 ARHGEF6 ARID1B ARL2BP ARL4C ARL4D ARL6IP1 ARMC5 ARMC7 ARMH3 ARPIN ARRDC2 ASAP1 ASAP3 ASB9 ASF1B ASPM ATAD2 ATAD5 ATF5 ATF7 ATF7IP ATG16L1 ATG2B ATMIN ATOX1 ATP13A1 ATP1A1 ATP5IF1 ATP6AP1 ATP6V0B ATP6V0D1 ATP6V1C1 ATP6V1E1 ATP8A2 ATXN1 ATXN1L ATXN7 AUH AUNIP AURKA AURKB AVL9 AXL B2M B3GALT5 B3GALT9 B3GNT7 B4GALNT1 BABAM2 BAG3 BAG5 BANP BAP1 BARD1 BATF BAZ1B BBOF1 BBS2 BCAN BCAR1 BCAR3 BCL2L11 BFSP1 BIK BIRC5 BLM BMP1 BMPR1A BORA BPNT2 BPTF BRCA1 BRCA2 BRD1 BRD2 BRD7 BRD8 BRF1 BRIP1 BRIX1 BROX BRPF1 BRPF3 BSG BTAF1 BTBD19 BTD BTG1 BTN2A1 BTN2A2 C13orf46 C19orf47 C1QTNF6 C1orf159 C1orf216 C1orf226 C1orf35 C21orf58 C2orf68 C3orf38 C4orf46 C5orf22 C5orf34 C6orf47 C6orf62 C8orf33 C8orf76 CA8 CABLES2 CADM2 CALB2 CALHM2 CALHM3 CALM2 CAMK2N1 CANX CAPG CAPN11 CAPN7 CAPS CARD10 CARD6 CARHSP1 CARMIL1 CASP2 CASP8AP2 CAVIN2 CBFB CBX5 CBX6 CBY2 CCAR1 CCDC102A CCDC127 CCDC137 CCDC138 CCDC142 CCDC149 CCDC150 CCDC18 CCDC190 CCDC22 CCDC6 CCDC66 CCDC97 CCDC9B CCNA2 CCNB2 CCND3 CCNE1 CCNE2 CCNF CCNI CCNT1 CD22 CD24 CD2BP2 CD58 CD63 CD96 CD99L2 CDC25A CDC25B CDC25C CDC42EP3 CDC42SE1 CDC45 CDC5L CDC6 CDCA2 CDCA4 CDCA8 CDH12 CDIPT CDK1 CDK13 CDK15 CDK2 CDK2AP1 CDKN1A CDKN2AIP CDKN2C CDT1 CEACAM19 CELSR2 CEMIP2 CENPB CENPE CENPF CENPI CENPL CENPN CENPO CENPQ CENPU CEP128 CEP15 CEP152 CEP162 CEP19 CEP192 CEP72 CEP76 CEP78 CEP89 CEP95 CEP97 CERK CES2 CFAP20 CFAP44 CFAP70 CFDP1 CFP CHAF1A CHAF1B CHD4 CHD6 CHD9 CHML CHMP1A CHMP1B CHMP3 CHN2 CHPF2 CHST11 CHSY1 CHTF8 CIAO2B CIAPIN1 CIBAR1 CIC CIITA CILK1 CIP2A CIT CIZ1 CKAP2 CKS2 CLCN7 CLDN4 CLHC1 CLIP4 CLN6 CLSPN CLTA CMC2 CMTM1 CMTM3 CMTR1 CMTR2 CNIH3 CNKSR2 CNOT1 CNOT10 CNOT6L CNP CNPY3 CNTN5 CNTNAP3 COA1 COG4 COG8 COL16A1 COL17A1 COL5A1 COL5A2 COL6A1 COL6A2 COL6A3 COL7A1 COMMD4 COMMD5 COPE COPRS COQ9 COX4I1 CPA4 CPAP CPLANE1 CPNE2 CPNE3 CPS1 CPSF1 CPSF6 CPVL CRADD CREG1 CROT CRTAP CRTC2 CRTC3 CRYBG3 CSF1R CSGALNACT2 CSNK2A2 CSPP1 CST2 CST3 CST4 CSTF2T CTCF CTDSP1 CTDSPL CTDSPL2 CTNNB1 CTSA CTSB CTSL CTSS CTSZ CTTNBP2 CUBN CUL9 CUX1 CXXC4 CYB561A3 CYB561D1 CYB5B CYBA CYFIP2 CYGB CYLD CYP26B1 CYP27C1 CYP2J2 CYP4V2 CYTH2 DAP DBF4B DBR1 DCAF12 DCAF16 DCAF6 DCBLD2 DCLRE1B DCTN1 DCTN5 DDIT4 DDOST DDR1 DDRGK1 DDX17 DDX19A DDX19B DDX20 DDX28 DDX3X DDX42 DDX46 DDX5 DDX60 DECR1 DEF8 DENND2C DENND5B DENND6A DEPDC1 DERL1 DGAT2 DGCR8 DGKG DGKI DHTKD1 DHX35 DHX38 DICER1 DIDO1 DIP2C DIPK2A DLG5 DMBT1 DMPK DMWD DNA2 DNAAF11 DNAH1 DNAH11 DNAJA1 DNAJA2 DNAJB1 DNAJB2 DNAJC15 DNAJC21 DNAJC30 DNAJC5 DNAJC9 DNASE2 DNER DNM1 DNTTIP1 DOCK3 DOK3 DOK4 DONSON DOP1A DOP1B DPF3 DPP9 DPY19L4 DPYSL2 DPYSL3 DRC4 DROSHA DSCC1 DSN1 DTL DTX3L DUS2 DUSP10 DUSP6 DVL3 DYNC1H1 DYNC1I1 DYNC1LI2 DYNLL2 E2F1 E2F2 E2F3 E2F4 E2F5 E2F7 EBF4 EDC4 EEF1A2 EEF1D EEIG1 EFNB1 EFNB2 EFR3B EGF EHMT2 EID1 EIF3H EIF4E3 EIF4EBP2 EIF5 ELF1 ELK3 EMC8 EME1 EMILIN2 EML1 ENG ENO1 ENO2 ENOSF1 ENPP1 ENY2 EPB41L4A EPC2 EPDR1 EPHA4 EPHX1 EPM2AIP1 ERC2 ERCC3 ERCC6 ERGIC3 ERP29 ESCO2 ESPL1 ESR2 ESYT2 ETV1 ETV3 ETV4 ETV5 EVC EWSR1 EXO1 EXO5 EXOC3 EXOSC6 F13A1 FAABTP FABP5 FAM120C FAM13B FAM13C FAM168B FAM193A FAM20C FAM217B FAM222A FAM227A FAM53C FAM91A1 FAM9B FANCA FANCB FANCD2 FANCI FANCL FAXDC2 FBLN1 FBN1 FBXL19 FBXO31 FBXO32 FBXO42 FBXO43 FBXO5 FBXO9 FCSK FDXR FEM1B FGD1 FGF5 FGFR1 FHOD1 FHOD3 FIGN FIGNL1 FILIP1L FIRRM FKBP15 FKBP7 FLOT1 FLOT2 FLRT2 FLYWCH1 FLYWCH2 FMNL1 FMNL2 FMNL3 FOSL2 FOXC1 FOXD2 FOXM1 FOXO4 FOXP4 FOXQ1 FOXRED2 FRAT2 FRK FRMD5 FRMPD3 FRYL FSCN1 FSIP2 FTO FUCA2 FUS FXR2 FXYD5 FZD1 FZD2 FZD6 FZD8 FZR1 G3BP1 GAA GABARAPL2 GABPB2 GABRA3 GALNS GAN GAPVD1 GAS2L1 GBA1 GCLM GDF11 GEM GEN1 GET3 GFER GFOD2 GFPT2 GGH GIGYF1 GINS1 GINS2 GINS3 GINS4 GLB1 GLE1 GLG1 GM2A GMNN GMPPB GNAS GNG11 GNL1 GOLGA7 GOLGB1 GOLM2 GOLPH3 GOT2 GPAA1 GPAT4 GPATCH8 GPI GPR153 GPR158 GPR3 GPR39 GPR75 GPR85 GPRIN1 GPT GPT2 GPX1 GPX3 GRB10 GRINA GRN GRPR GSE1 GTF3C2 GTF3C4 GUSB H2AC14 H2AC21 H2AZ1 H2AZ2 H2BC15 H3-3A H3-3B H3C10 H3C12 H3C2 H4C1 H4C2 H4C8 HAS3 HAUS3 HAUS8 HBP1 HCLS1 HCN2 HDAC1 HDAC11 HDAC4 HDIP1 HEATR3 HECA HECTD2 HELLS HELQ HELZ HERC5 HERC6 HES1 HEXA HEXIM1 HEY1 HGH1 HIVEP3 HJURP HLA-A HLA-B HLA-C HLA-DPA1 HMCN1 HMGA1 HMGA2 HMGB2 HMGB3 HMGN2 HMGN3 HMGXB3 HMMR HNRNPH2 HNRNPM HNRNPUL1 HOMER3 HPGD HR HROB HS6ST1 HSBP1 HSD17B1 HSD17B11 HSDL1 HSF1 HSP90AA1 HSPA12A HSPH1 HTATSF1 HTRA1 IBA57 ICE1 IER2 IER5 IER5L IFI44 IFI44L IFI6 IFIH1 IFIT1 IFIT2 IFIT3 IFT25 IFT27 IFTAP IGDCC4 IGFBP1 IGFBP3 IGFN1 IGSF3 IL13RA2 ILDR2 IMMT IMPA1 IMPA2 INHBB INKA2 INPP5B INPP5K INTS6 INTS8 IP6K1 IPMK IQCE IQGAP1 IQSEC2 IRF1 IRF2BP1 IRGQ IRS1 ISCA1 ISG15 ISG20 IST1 ITFG1 ITGA7 ITGB4 ITGB8 ITGBL1 ITM2B ITM2C ITPRID2 ITPRIPL2 JADE2 JARID2 JMJD1C JRK JUN KANK2 KARS1 KAT14 KAT6B KAT7 KATNB1 KBTBD2 KCNAB2 KCND1 KCNH1 KCNH3 KCNH5 KCNJ12 KCNK1 KCNN4 KCTD6 KDM3A KDM3B KDM4A KDM4B KDM6A KIAA0232 KIAA0513 KIAA1143 KIAA1549 KIAA1755 KIAA2013 KIF11 KIF13A KIF14 KIF15 KIF18B KIF1C KIF20A KIF20B KIF22 KIF24 KIF2C KIF3C KIF4A KIF6 KIF7 KIFAP3 KIFC1 KIFC3 KLC4 KLF10 KLF13 KLF2 KLF4 KLHDC3 KLHDC4 KLHL21 KLHL24 KMT2E KNL1 KNTC1 KPNA2 KRABD4 KRCC1 KRIT1 KRR1 KRT80 KRT81 KRT86 KYNU L1CAM L3MBTL2 LAMA3 LAMB3 LAMC2 LAMP1 LAMP2 LAPTM4B LAPTM5 LARP4 LARP4B LBX2 LCAT LCMT2 LCTL LETMD1 LGALS1 LIG1 LIN54 LMBRD2 LMNA LONP2 LONRF2 LPIN2 LRFN3 LRP1 LRP11 LRPAP1 LRRC14 LRRC2 LRRC41 LRRC58 LRRC59 LRRC8A LRRCC1 LRRK2 LSAMP LSM5 LSM8 LTBP1 LTBP2 MACO1 MACROH2A1 MAD2L1 MAF1 MAGEA3 MAGED1 MAGEF1 MAGI3 MAL2 MAML1 MAML3 MAN2B2 MANSC1 MAP10 MAP1A MAP1LC3B MAP3K14 MAP3K9 MAP4K4 MAP6D1 MAPK7 MAPK8IP2 MARCHF6 MARCKSL1 MARK3 MARVELD1 MASTL MAT2A MATCAP1 MAU2 MAVS MBD3 MBOAT2 MBTPS1 MC1R MCM10 MCM2 MCM3 MCM4 MCM7 MCM8 MCMBP MCOLN3 MDC1 MDGA1 MDM2 MEAK7 MECP2 MED10 MED12L MED22 MED24 MED29 MED30 MEF2A MEF2C MEPCE METTL4 MEX3C MFSD11 MFSD12 MGRN1 MIB2 MICALL2 MIGA2 MIMS1 MISP MKNK1 MLKL MLLT11 MLLT6 MLPH MMGT1 MMP14 MMP16 MMS22L MNX1 MOK MORF4L2 MPHOSPH6 MPHOSPH8 MPHOSPH9 MPP4 MPPE1 MPV17 MRC2 MRFAP1 MRFAP1L1 MROH1 MROH6 MRPL13 MRPL35 MRPS30 MRTFB MSH2 MSH6 MSL1 MST1R MT1X MTBP MTCL2 MTDH MTF2 MTFR2 MTHFSD MTMR11 MTMR12 MTRR MTSS2 MUC5B MVB12B MYBL1 MYH15 MYL6 MYLIP MYO10 MYO1E MYO3A MYO5C MYOF MYOM3 N4BP1 N4BP2 NAA30 NAE1 NAP1L1 NAPA NAPG NAPRT NARF NASP NBEAL2 NBN NBPF1 NCAPH NCBP1 NCDN NCF2 NCKAP5L NCOA5 NCOR2 NDC80 NDRG4 NDUFAF6 NDUFS6 NECAB3 NECTIN3 NEIL3 NEK10 NEK9 NELL2 NEMP1 NET1 NEU1 NFAT5 NFATC2IP NFATC3 NFIL3 NGFR NHERF2 NHSL3 NIF3L1 NIM1K NIP7 NIPAL2 NIPBL NISCH NLGN1 NLGN2 NLRC5 NNT NOB1 NOL3 NONO NOP53 NOX5 NPAS2 NPDC1 NPHP4 NPLOC4 NPTXR NQO1 NRG2 NSD3 NSMCE3 NSRP1 NT5C2 NT5DC3 NT5E NUAK1 NUDT21 NUF2 NUMB NUP155 NUP214 NUP58 NUP62 NUP85 NUP93 NUSAP1 NUTF2 NUTM2D OASL OBI1 OGA OGFOD1 OGFR OLFML3 ONECUT2 ORC1 ORC5 ORC6 OSBPL10 OSBPL2 OSGIN2 OSR1 OTUD5 OTUD6B OTUD7B OTULIN OTULINL OVCH2 OXCT1 P2RY2 P4HA1 P4HA2 P4HTM PABIR1 PABIR2 PAEP PAFAH2 PAG1 PAIP1 PALM PAN2 PANK2 PAPPA PAQR4 PARM1 PARP14 PARP4 PASK PAX8 PAXBP1 PBK PBRM1 PBXIP1 PCBP2 PCDH15 PCDH9 PCDHB16 PCDHGA4 PCM1 PCNA PCTP PDCD4 PDCD6 PDE10A PDE4B PDE7A PDE8B PDF PDK1 PDK2 PDLIM7 PDP1 PDP2 PDPR PDRG1 PDXDC1 PEBP1 PECAM1 PEDS1 PELI2 PERP PEX5L PFKFB3 PFKFB4 PFKP PGBD1 PGF PGK1 PGM5 PHAF1 PHETA1 PHEX PHF19 PHF20L1 PHF3 PHF6 PHIP PHKB PHLPP2 PHTF1 PIEZO1 PIEZO2 PIGQ PIGZ PIK3R1 PIK3R3 PINK1 PIP4P2 PITPNA PITPNC1 PITPNM2 PITRM1 PIWIL2 PKD1 PKD2 PKIA PKM PKMYT1 PLA2G15 PLAGL2 PLAU PLAUR PLB1 PLCG2 PLEC PLEKHA3 PLEKHB1 PLEKHF2 PLEKHG1 PLEKHH3 PLK4 PLLP PLOD1 PLOD3 PLPP3 PLXNA1 PLXNA2 PLXNA3 PLXND1 PMAIP1 PMEL PMEPA1 PMM2 PNMA1 POC1A PODXL POFUT4 POLA1 POLE POLE3 POLQ POLR1A POLR2C POLR2E POLR3H POM121C POMK POMT1 POP1 PORCN POT1 POU2F1 PPCDC PPFIA4 PPM1D PPP1R10 PPP1R16A PPP1R18 PPP1R3C PPP1R3F PPP2R2C PPP4R1 PRC1 PRCD PRDM8 PRDX2 PRDX4 PREX1 PRICKLE1 PRICKLE2 PRIMPOL PRKAA1 PRKAA2 PRKAB1 PRKACA PRKACB PRKAG1 PRKCSH PRKRIP1 PRLR PRMT2IP PRMT7 PRNP PROX1 PRP4K PRPF8 PRR12 PRRG4 PSAP PSIP1 PSKH1 PSMB10 PSMB2 PSMB8 PSMC3IP PSMD7 PSME3IP1 PSMG2 PSTPIP2 PTCD3 PTDSS1 PTGER4 PTGFR PTGFRN PTK2B PTOV1 PTPN9 PTPRB PTPRN2 PTPRR PTPRU PUF60 PURB PXK PXN PYCR3 PYGB QRICH2 R3HCC1L R3HDM1 RAB11FIP3 RAB12 RAB13 RAB21 RAB27B RAB31 RAB35 RAB36 RAB38 RABL6 RACGAP1 RAD1 RAD21 RAD51 RAD51D RAD54B RAD54L RAD54L2 RADX RAET1E RALBP1 RALGAPA2 RALY RANBP10 RANBP17 RANBP6 RANGAP1 RAP1GAP RAP2A RAP2B RASSF1 RAVER2 RB1CC1 RBBP4 RBBP6 RBBP8 RBIS RBL1 RBL2 RBM12 RBM12B RBM25 RBM3 RBM38 RBM41 RBM5 RBMX RC3H2 RCC1 RCOR1 RCSD1 RECQL4 REEP1 REEP2 REEP4 RELCH RETREG1 RETREG2 REV3L RFC1 RFC4 RFC5 RFWD3 RFX7 RGCC RGS4 RGS5 RHBDD2 RHOBTB2 RHOJ RHOU RICTOR RIDA RIF1 RIGI RIMKLA RIMOC1 RIN2 RIPK1 RIPK2 RMDN1 RMI1 RMND1 RMND5A RNASEH2A RNF103 RNF152 RNF166 RNF167 RNF181 RNF182 RNF24 RNF34 RNF40 RNF8 RNFT1 RNMT RORA RP1L1 RPA1 RPA2 RPAP2 RPGRIP1L RPL13 RPL13A RPL26 RPL30 RPL37 RPL8 RPLP1 RPP14 RPP25 RPRD2 RPS12 RPS14 RPS5 RPS6KA1 RPUSD1 RRP36 RSAD2 RSPRY1 RTF1 RTKN RTKN2 RTL10 RTL6 RTL8C RTN1 RUFY1 RUNDC1 RUNX1 S100A10 S100A13 S100A16 S100A2 S100A3 S100A4 S100A5 S100A6 SACK1D SAMD1 SAMD4B SAMD9 SAMD9L SAP18 SAP30L SAR1A SARAF SASH1 SAT1 SATB1 SCAF1 SCAF8 SCAMP5 SCAND1 SCARB2 SCG2 SCX SCYL3 SDHA SEC16A SELENON SELENOT SELENOW SELPLG SEMA4C SEMA4D SEMA7A SENP1 SENP5 SEPHS1 SERAC1 SERF2 SERPINA1 SERPINB6 SERPINB8 SERPINE2 SERPINF1 SERPINI1 SERTAD4 SESN3 SETBP1 SETD1A SETD1B SETD2 SETD6 SEZ6L2 SF3A2 SF3B3 SF3B4 SFN SFPQ SFT2D2 SFXN5 SGK1 SH2B1 SH2B3 SH2D2A SH3BGRL SH3KBP1 SH3PXD2A SH3TC2 SHANK3 SHARPIN SHC1 SHC3 SHCBP1 SHISA2 SHMT1 SHROOM2 SIGLEC15 SIPA1L1 SIPA1L2 SIRPB1 SIVA1 SKA3 SKIL SKP1 SKP2 SLAMF7 SLBP SLC12A4 SLC16A12 SLC16A2 SLC16A3 SLC1A1 SLC1A3 SLC1A4 SLC20A1 SLC23A3 SLC25A10 SLC25A38 SLC25A39 SLC25A42 SLC26A6 SLC26A7 SLC27A3 SLC2A1 SLC34A3 SLC35B2 SLC35D1 SLC35E3 SLC35E4 SLC38A10 SLC38A7 SLC44A5 SLC45A4 SLC4A2 SLC52A2 SLC5A3 SLC66A1 SLC67A2 SLC7A11 SLC7A6 SLC9A2 SLCO1B3 SLCO4A1 SLF2 SLK SLTM SLX4IP SMAD6 SMARCC2 SMARCD1 SMC1A SMC4 SMCHD1 SMCR8 SMG5 SMG6 SMG9 SMIM14 SMYD4 SNAI2 SNAP29 SNED1 SNTB2 SNX21 SNX30 SOCS4 SOCS5 SOD1 SOD3 SORBS2 SORL1 SOS1 SOX9 SPARC SPATA2L SPATA33 SPATS2L SPC25 SPECC1 SPECC1L SPEF2 SPEG SPG7 SPHK1 SPHK2 SPINT2 SPIRE2 SPNS2 SPOCK2 SPP1 SPRED3 SPRY1 SPRY2 SPRY4 SPTB SPTBN5 SPTLC3 SRC SRD5A1 SRP14 SRPX SRR SRSF1 SRSF3 SRSF5 SRSF6 SS18 SSBP3 SSH2 SSX2IP ST13 ST3GAL2 ST6GALNAC5 STC1 STIL STK26 STK38L STMN1 STMP1 STON2 STOX1 STX1A STXBP5L SUB1 SUFU SUGT1 SULT1C2 SUPT20H SUPT4H1 SUPT5H SUPT6H SUZ12 SVIL SYNJ2BP SYT1 SYT16 SYTL4 TACC2 TACSTD2 TADA2B TAF12 TAF1C TAF2 TAGLN2 TANGO2 TAOK2 TAPBP TARS1 TBC1D2 TBC1D24 TBC1D8 TBC1D8B TBCC TBL2 TBX3 TBXAS1 TCEAL1 TCEAL3 TCEAL4 TCF19 TCF25 TCHP TCTN1 TECPR2 TENT4A TENT4B TENT5A TENT5C TERF2 TERF2IP TET1 TET2 TFAP2C TFPI2 TGFBR1 TGFBR2 TGOLN2 TGS1 THAP10 THAP11 THAP5 THAP7 THEM4 THEM6 THOC1 THOC5 THOP1 THRA TIAM1 TICRR TIGD5 TIMELESS TIMP1 TIMP2 TIMP3 TINAGL1 TJAP1 TK1 TK2 TLCD4 TMC7 TMEM106B TMEM106C TMEM107 TMEM115 TMEM116 TMEM117 TMEM131 TMEM14A TMEM158 TMEM170A TMEM200B TMEM201 TMEM208 TMEM214 TMEM222 TMEM250 TMEM45A TMEM64 TMEM65 TMEM67 TMEM8B TMF1 TMPPE TMSB10 TNC TNFRSF12A TNFRSF19 TNRC18 TNS1 TNS2 TNS4 TOB2 TOE1 TOGARAM2 TOM1L2 TOMM34 TOMM7 TONSL TOP2A TOP2B TOP3A TOPBP1 TOR1A TP53 TP53INP1 TP73 TPBG TPGS2 TPI1 TPR TPT1 TPX2 TRA2A TRA2B TRADD TRAIP TRAK2 TRAPPC2 TRAPPC2L TRERF1 TRIB1 TRIB2 TRIM24 TRIM26 TRIM32 TRIM33 TRIM38 TRIM59 TRIM62 TRIM9 TRIOBP TRIP13 TRIR TRMT61A TROAP TRPM7 TRPS1 TSC2 TSC22D1 TSPAN1 TSPAN10 TSPAN33 TSPYL4 TST TTC33 TTF2 TTK TTYH1 TUG1 TUT7 TWSG1 TXLNA TXNL4B TYMS U2AF2 UAP1L1 UBA52 UBALD2 UBAP2L UBB UBE2A UBE2C UBE2E3 UBE2W UBN1 UBN2 UBP1 UBQLN2 UBR2 UCK1 UCN2 UCP3 UHRF1 ULK4 UMPS UNC13A UNC45A UNK UPF1 UPF2 UPF3B UQCC1 UQCRB URM1 USB1 USF2 USP1 USP10 USP14 USP37 USP39 USP54 UTP23 UTP4 VAC14 VANGL1 VAPA VAPB VEGFA VEGFC VGLL3 VGLL4 VIM VIRMA VPS13C VPS18 VPS35 VPS37B VPS41 VPS4A VPS9D1 VRK2 WASHC2A WASHC2C WDHD1 WDR31 WDR33 WDR37 WDR59 WDR62 WDR70 WDR76 WDR81 WDR97 WDTC1 WFDC3 WFS1 WIPI2 WNT5A WRN WTAP WWOX WWP1 WWP2 WWTR1 XDH XIRP2 XPO7 XRCC2 XYLB YEATS2 YLPM1 YWHAQ YWHAZ ZBED8 ZBTB1 ZBTB10 ZBTB25 ZBTB35 ZBTB38 ZBTB4 ZBTB7B ZC3H13 ZC3H18 ZC3H3 ZC3H4 ZC3H7A ZC3HAV1 ZC3HAV1L ZC4H2 ZCCHC14 ZCCHC24 ZDHHC1 ZDHHC14 ZDHHC7 ZER1 ZFAND1 ZFP1 ZFP30 ZFP36L1 ZFP41 ZFP90 ZFPM1 ZFR ZFTRAF1 ZFX ZFYVE26 ZFYVE27 ZGRF1 ZKSCAN3 ZKSCAN8 ZMIZ1 ZMIZ2 ZMYM4 ZMYND11 ZNF107 ZNF12 ZNF132 ZNF136 ZNF16 ZNF180 ZNF184 ZNF185 ZNF189 ZNF19 ZNF23 ZNF248 ZNF250 ZNF251 ZNF26 ZNF260 ZNF276 ZNF292 ZNF318 ZNF319 ZNF32 ZNF324 ZNF326 ZNF33A ZNF33B ZNF346 ZNF358 ZNF362 ZNF367 ZNF37A ZNF385A ZNF398 ZNF417 ZNF418 ZNF431 ZNF436 ZNF445 ZNF451 ZNF460 ZNF493 ZNF500 ZNF510 ZNF519 ZNF530 ZNF543 ZNF544 ZNF551 ZNF557 ZNF585B ZNF589 ZNF611 ZNF618 ZNF622 ZNF623 ZNF629 ZNF638 ZNF644 ZNF646 ZNF654 ZNF687 ZNF69 ZNF70 ZNF701 ZNF707 ZNF710 ZNF714 ZNF724 ZNF726 ZNF740 ZNF76 ZNF770 ZNF777 ZNF778 ZNF782 ZNF786 ZNF789 ZNF791 ZNF829 ZNF84 ZNF850 ZNFX1 ZNRF1 ZNRF3 ZSCAN25 ZSWIM4 ZSWIM8 ZWILCH ZWINT
Column: Table_5.XLSX-overlap_KO_vs_AKT-AKTup
Caption: 4975 DEG genes, including 2216 upregulated and 2759 downregulated genes (Supplementary Figure 4C and **Supplementary Table 5**)  Click here for additional data file

Genes (815): ACAD9 ACADSB ACD ADAR ADAT1 ADGRG2 ADGRV1 ADRM1 AFG3L2 AKR1B1 AKR1C1 AKR7A2 ALDOA ALKBH5 ALYREF AMD1 AMDHD2 AMIGO2 AMMECR1 ANKFY1 ANKLE2 ANKRD26 ANKRD52 ANKRD54 ANLN ANXA5 AP1B1 AP1G1 AP2M1 AP5S1 AP5Z1 APOL2 ARHGAP11A ARHGAP39 ARHGEF11 ARID1B ARL6IP1 ARMC5 ARMC7 ATAD2 ATAD5 ATF5 ATMIN ATP13A1 ATP6V0B ATP6V0D1 ATP6V1C1 ATXN1L AUNIP AURKA AURKB B3GALT5 B3GALT9 B3GNT7 BAG5 BARD1 BAZ1B BCAR1 BCL2L11 BIRC5 BORA BRCA2 BRD2 BRD8 BRF1 BRIP1 BRIX1 BROX BRPF1 BRPF3 BTAF1 C19orf47 C1orf159 C1orf216 C1orf35 C3orf38 C4orf46 C6orf62 C8orf33 CABLES2 CAPN7 CARD6 CARMIL1 CASP2 CASP8AP2 CBFB CBX6 CCAR1 CCDC137 CCDC138 CCDC150 CCDC6 CCDC97 CCDC9B CCNA2 CCND3 CCNE1 CCNE2 CCNF CD2BP2 CDC25A CDC25B CDC42SE1 CDC45 CDC5L CDC6 CDCA2 CDCA4 CDCA8 CDH12 CDK2AP1 CDKN2AIP CDKN2C CDT1 CENPB CENPE CENPF CENPI CENPL CENPN CENPO CENPQ CENPU CEP152 CEP162 CEP72 CEP76 CEP78 CFAP20 CHAF1A CHAF1B CHD4 CHML CHMP1A CHMP3 CHPF2 CIAPIN1 CIC CILK1 CIP2A CIZ1 CKAP2 CLCN7 CLN6 CLSPN CLTA CMC2 CNKSR2 CNOT10 CNP COG8 COL7A1 COMMD4 COMMD5 COPRS COQ9 COX4I1 CPA4 CPAP CPSF1 CPSF6 CROT CSNK2A2 CSPP1 CSTF2T CTCF CTDSP1 CTDSPL CTDSPL2 CYB561A3 CYB561D1 CYB5B CYLD CYP4V2 DBF4B DBR1 DCAF12 DCAF16 DCLRE1B DCTN1 DCTN5 DDRGK1 DDX19A DDX20 DDX28 DDX3X DDX42 DDX46 DDX5 DGCR8 DGKI DHX35 DHX38 DIDO1 DIPK2A DMWD DNA2 DNAJA1 DNAJC30 DNAJC5 DNAJC9 DNER DOK3 DONSON DROSHA DSCC1 DSN1 DTL DUSP10 DYNLL2 E2F1 E2F2 E2F3 E2F4 E2F7 EDC4 EEF1D EEIG1 EFR3B EHMT2 EIF4EBP2 EIF5 EMC8 EMILIN2 EML1 ENO1 ENY2 EPB41L4A EPC2 EPHX1 ERCC3 ESCO2 ESPL1 EWSR1 EXO1 EXO5 EXOSC6 F13A1 FAABTP FABP5 FAM13B FAM168B FAM193A FAM217B FAM222A FAM53C FANCA FANCB FANCI FANCL FBXL19 FBXO42 FBXO43 FBXO5 FGF5 FIGNL1 FILIP1L FKBP15 FOXC1 FOXM1 FOXP4 FOXRED2 FRMD5 FUCA2 FUS FXR2 FZD2 FZD6 FZD8 FZR1 G3BP1 GBA1 GCLM GDF11 GEM GEN1 GET3 GFER GFOD2 GINS1 GINS2 GINS3 GINS4 GMNN GMPPB GOT2 GPATCH8 GPI GPR3 GPR75 GPRIN1 GPX1 GTF3C2 GTF3C4 H2AC14 H2AZ1 H2AZ2 H3-3B H3C10 H3C12 H3C2 H4C2 H4C8 HAUS3 HAUS8 HDAC1 HEATR3 HELLS HELQ HERC6 HEXIM1 HGH1 HJURP HMGA2 HMGN2 HMGN3 HMGXB3 HNRNPM HNRNPUL1 HROB HSF1 IBA57 ICE1 IER5 IFIT3 IFT25 IGFBP1 IGFBP3 IGFN1 IMMT IP6K1 IRF2BP1 IRGQ IRS1 ISCA1 JADE2 JRK KARS1 KAT14 KAT7 KATNB1 KBTBD2 KCNH1 KIAA0513 KIAA1755 KIF11 KIF15 KIF1C KIF20A KIF22 KIF24 KIF2C KIF4A KIFC1 KLHDC3 KLHL21 KNL1 KNTC1 KPNA2 KRABD4 KRR1 KRT80 L3MBTL2 LCMT2 LIG1 LIN54 LRPAP1 LRRC41 LRRC58 LRRC59 LRRCC1 LSM5 MACO1 MACROH2A1 MAD2L1 MAGEA3 MAL2 MAML1 MAP10 MAP3K14 MAP6D1 MAPK7 MARVELD1 MASTL MAT2A MAU2 MBD3 MCM10 MCM2 MCM3 MCM4 MCM7 MCM8 MCMBP MDM2 MED10 MED22 MED29 MEPCE MFSD11 MFSD12 MGRN1 MIGA2 MIMS1 MISP MKNK1 MMGT1 MPHOSPH6 MPHOSPH9 MPP4 MRPL35 MRPS30 MRTFB MSH2 MSH6 MTFR2 MTRR MYH15 MYL6 NAPA NASP NBN NBPF1 NCAPH NCBP1 NCDN NCOA5 NDC80 NDUFAF6 NDUFS6 NEIL3 NEMP1 NEU1 NFATC2IP NIF3L1 NIP7 NOB1 NONO NPLOC4 NQO1 NSRP1 NT5DC3 NUAK1 NUP155 NUP214 NUP58 NUP62 NUP85 NUP93 NUSAP1 NUTF2 OBI1 OGFOD1 OGFR ORC1 ORC5 ORC6 OSR1 OXCT1 PABIR1 PABIR2 PANK2 PAQR4 PAXBP1 PBK PCBP2 PCDH9 PCNA PDF PDPR PDRG1 PEBP1 PGBD1 PHAF1 PHF19 PHF20L1 PIEZO1 PIGQ PIK3R1 PIK3R3 PITRM1 PKD2 PKM PKMYT1 PLAGL2 PLEKHA3 PLK4 PMM2 PNMA1 PODXL POLA1 POLE POLE3 POLQ POLR1A POLR2C POLR2E POLR3H POM121C POMK POP1 PPCDC PPM1D PPP1R10 PPP4R1 PRC1 PRICKLE1 PRKAA1 PRKAB1 PRKRIP1 PRMT7 PSKH1 PSMB2 PSMC3IP PTCD3 PTDSS1 PTGER4 PUF60 PXN PYCR3 R3HCC1L R3HDM1 RAB11FIP3 RAB21 RAB35 RABL6 RACGAP1 RAD1 RAD51 RAD51D RAD54B RAD54L RADX RAET1E RALY RANBP10 RANBP6 RANGAP1 RASSF1 RBBP6 RBBP8 RBL1 RBM12 RBM25 RBM3 RBMX RCC1 RCOR1 RECQL4 REEP4 RFC1 RFC4 RFC5 RFWD3 RHOBTB2 RIF1 RIPK1 RMI1 RMND1 RNF152 RNF167 RNF34 RNF40 RPA1 RPA2 RPL8 RPP25 RPRD2 RPS14 RPS5 RPS6KA1 RPUSD1 RRP36 RTF1 RTKN2 RTL10 RTN1 S100A10 S100A2 S100A3 S100A4 SACK1D SAP18 SAR1A SCAF1 SCAF8 SCAMP5 SCAND1 SDHA SEC16A SELENOT SEMA7A SENP1 SEPHS1 SERPINB8 SERTAD4 SETD1A SETD6 SF3A2 SF3B3 SF3B4 SFN SFPQ SFXN5 SGK1 SHC3 SHCBP1 SHMT1 SIVA1 SKA3 SKP2 SLAMF7 SLBP SLC16A3 SLC25A10 SLC25A38 SLC25A39 SLC35E3 SLC35E4 SLC38A10 SLC38A7 SLC4A2 SLC52A2 SLC66A1 SLC67A2 SLC7A11 SLC7A6 SLC9A2 SLCO1B3 SLTM SMARCD1 SMC1A SMC4 SMCR8 SMG5 SMG6 SMG9 SMYD4 SNAP29 SOCS4 SPATA33 SPC25 SPECC1L SPHK1 SPHK2 SPNS2 SPRY1 SRD5A1 SRSF1 SRSF3 SRSF5 SRSF6 SS18 SSX2IP ST6GALNAC5 STIL STMN1 STON2 SUGT1 SUPT4H1 SUPT5H SUPT6H SUZ12 TACSTD2 TAF1C TAOK2 TBC1D2 TBC1D24 TBCC TCF19 TCF25 TCHP TENT4A TET2 TGS1 THAP11 THAP7 THEM6 THOC1 THOC5 THOP1 TICRR TIGD5 TIMELESS TJAP1 TK1 TMEM106C TMEM115 TMEM116 TMEM200B TMEM201 TMEM208 TMEM222 TMEM250 TMEM64 TMPPE TNFRSF12A TNFRSF19 TNS1 TOE1 TONSL TOP2A TOP3A TOPBP1 TOR1A TPGS2 TPI1 TPX2 TRA2A TRA2B TRAIP TRAPPC2L TRIM24 TRIM26 TRIM33 TRIM59 TRIP13 TRIR TRMT61A TROAP TRPM7 TST TTF2 TXLNA TXNL4B TYMS U2AF2 UAP1L1 UBA52 UBAP2L UBE2A UBE2C UBP1 UCK1 UCN2 UHRF1 UMPS UPF1 UPF2 UPF3B URM1 USB1 USF2 USP1 USP10 USP14 USP37 USP39 UTP23 UTP4 VAC14 VAPB VEGFC VGLL4 VIM VPS18 VPS35 VPS4A VRK2 WDR33 WDR37 WDR62 WDR76 WDR81 WTAP WWP2 XRCC2 XYLB YLPM1 YWHAQ ZBTB1 ZBTB35 ZC3H18 ZC3H4 ZC3H7A ZC3HAV1 ZDHHC14 ZDHHC7 ZFR ZFX ZMYM4 ZMYND11 ZNF132 ZNF16 ZNF180 ZNF26 ZNF260 ZNF324 ZNF326 ZNF33B ZNF346 ZNF367 ZNF398 ZNF445 ZNF451 ZNF500 ZNF530 ZNF544 ZNF551 ZNF557 ZNF622 ZNF629 ZNF644 ZNF646 ZNF707 ZNF726 ZNF770 ZNF777 ZNF778 ZNF829 ZNF850 ZNRF3 ZSCAN25 ZWILCH ZWINT
Column: Table_5.XLSX-overlap_KO_vs_AKT-OVLPup
Caption: 4975 DEG genes, including 2216 upregulated and 2759 downregulated genes (Supplementary Figure 4C and **Supplementary Table 5**)  Click here for additional data file

Genes (1136): A4GALT ABCA2 ABHD17C ABHD2 ABHD4 ABI2 ABTB2 ACADVL ACAP2 ACER3 ACO1 ACSL1 ACSL4 ACSL5 ACSS1 ACSS2 ACTR2 ADA ADAM10 ADAM17 ADAM23 ADAMTS15 ADAMTS2 ADAMTS7 ADAMTS9 ADAMTSL4 ADGRD1 ADGRF5 ADGRG6 ADGRL2 ADM2 AFF1 AGGF1 AHCYL1 AIF1L AIG1 AK3 AK5 AKAP12 AKNA AKR1E2 AKT3 ALDH1A3 ALDH1L1 ALDH3B1 ALDH7A1 AMN1 AMOTL1 AMPD3 ANK2 ANKRA2 ANKRD13B ANKRD13D ANKRD42 ANOS1 APBA2 APBA3 APBB1 APBB2 APEH APLP2 APOOL ARAP3 ARB2A ARFIP1 ARHGAP22 ARHGAP29 ARHGAP35 ARHGAP9 ARHGEF12 ARHGEF17 ARHGEF40 ARID5B ARK2C ARL10 ARL2 ARL6IP5 ARMC10 ARMCX2 ARRDC3 ARRDC4 ARSD ARSK ASB1 ASB2 ASIC1 ASMTL ASNS ASPHD2 ATE1 ATF3 ATG2A ATM ATP11B ATP13A2 ATP2A3 ATP2B4 ATP6V0A1 ATP8A1 ATP8B1 ATP9A B3GAT3 B3GNT5 B4GALNT3 B4GALT1 B4GAT1 BACE1 BACH1 BAHCC1 BAIAP2L1 BAIAP3 BATF2 BCAS4 BCAT1 BCL2A1 BCL6 BCL7A BEX2 BKGD BLVRB BMAL1 BMP6 BMP8B BST2 BTN3A1 C11orf68 C1orf21 C20orf96 C6orf120 C6orf141 CA12 CACNB4 CACNG7 CALD1 CALR CAMK1D CAMK2D CAMKK1 CAMTA2 CAPN5 CARS1 CASK CASP1 CASP10 CAST CAT CBL CCBE1 CCDC112 CCDC61 CCDC80 CCDC88B CCDC90B CCL28 CCN1 CCNB1IP1 CCND2 CCSER2 CD151 CD274 CD40 CD55 CD74 CD83 CD9 CDC42BPA CDC42EP2 CDC50A CDH5 CDK18 CDK20 CDK2AP2 CDK7 CDKN1B CDKN1C CDKN2D CDON CDR2 CDS2 CEACAM1 CEBPD CECR2 CEP120 CEP126 CEP170 CEP57 CERS4 CERT1 CETN3 CFAP97 CFD CGB7 CHD7 CHP1 CHRDL1 CHRNA1 CHST15 CHSY3 CIMAP1B CITED4 CKAP5 CKB CLCN6 CLDN12 CLDN7 CLIC6 CLK3 CLSTN1 CLU CMTM7 CMTM8 CNGA1 CNOT12 COBL COL13A1 COL1A1 COL4A1 COL4A2 COL8A1 COLGALT2 COMMD10 CORO2A CPED1 CPM CPNE1 CPT1A CPT1C CRACR2B CREB3L1 CREB5 CREBL2 CRELD1 CRIP2 CRLF2 CRY2 CSF1 CSF2 CSNK1E CSNK1G3 CSPG4 CSRP1 CSTF3 CSTPP1 CTBS CTC1 CTDSP2 CTH CTNND1 CTSF CUL5 CXXC5 CXorf38 CYB561 CYP11A1 CYP1A1 CYP1B1 CYP27A1 CYP2R1 CYSTM1 CYTH3 DAB2 DAG1 DARS1 DCUN1D3 DDHD1 DDX50 DENND1C DENND4A DENND5A DHPS DHRS4 DHX32 DIAPH2 DIPK1A DIXDC1 DKK3 DLG1 DLX3 DMD DMKN DNAH5 DNAJB6 DNAJC3 DNAJC4 DNAJC6 DNASE1 DNMT3A DOCK1 DOCK11 DOCK2 DOCK6 DOCK9 DORIP1 DPYD DRAM1 DSE DSG2 DSP DUSP1 DUSP16 DUSP23 DUSP4 DUSP5 DYSF ECE1 ECH1 ECHDC3 ECI2 EDEM2 EDEM3 EDIL3 EFEMP2 EFHD2 EFNA1 EGFL7 EHBP1L1 ELF3 ELFN2 ELMO2 EML2 ENDOD1 EPAS1 EPB41 EPB41L1 EPCAM EPHA5 ERAP1 ERBB3 ERGIC1 ERLIN2 ERN1 ERO1A ERO1B ESRRA EVI5 EXOC2 EXOC6B EXOSC7 EXPH5 EXT1 EXT2 EXTL2 F2RL2 F8 FABP4 FADS1 FAH FAM107B FAM131A FAM167A FAM168A FAM171B FAM20B FAM221A FAM234B FAM8A1 FANCF FBLIM1 FBXL4 FBXL5 FBXO3 FBXO36 FBXO39 FBXO6 FCGBP FCHO1 FCHSD2 FDFT1 FER FGD6 FGFBP3 FGFR4 FHDC1 FHIP2A FIG4 FKBP10 FKBP9 FN3K FNDC3B FOXA2 FRA10AC1 FRMD4A FRRS1 FSTL1 FUT1 FYCO1 FZD4 G0S2 GAB2 GAL3ST4 GALC GALNT2 GALNT3 GALNT6 GANAB GARRE1 GBP2 GBP3 GCNT1 GCNT4 GDE1 GDF15 GDF7 GDPD1 GFM2 GHDC GK GLI2 GLIS3 GLRB GLT8D1 GMDS GMFG GMIP GNAL GNE GOLGA2 GOLGA7B GPC1 GPC6 GPD1L GPR162 GPR65 GPRIN3 GPX8 GRAMD1C GRAMD2B GRAMD4 GREB1 GRK2 GRK5 GSAP GSDME GSTM3 GTF2E2 GULP1 GXYLT2 GYG2 HABP4 HAS2 HBEGF HCAR1 HDAC5 HEATR6 HES7 HEXB HEYL HIBADH HIC1 HIP1 HIPK3 HIVEP2 HLCS HMG20A HNMT HOMER2 HOXB3 HPS3 HSD11B1 HSD17B12 HSD17B4 HSD17B8 HSP90B1 HSPA1A HSPA5 HSPB1 HSPG2 HTATIP2 HTR1F IARS2 IBTK ICA1 IDH1 IFITM1 IFITM2 IFITM3 IFNGR2 IGF1R IGF2 IGFBP6 IGSF8 IKBKE IL10RA IL10RB IL15RA IL17RD IL17RE IL1A IL1B IL1RAP IL24 IL31RA INPP5F INPPL1 INSIG1 INSIG2 INSYN1 INTS3 IQGAP2 IRAK2 ISCA2 ISYNA1 ITGA1 ITGA3 ITGA6 ITGB3 ITGB5 ITPR2 ITSN2 JAG2 JAK1 JAK3 JCAD JHY JMY JPH2 JRKL JUP KAZN KBTBD3 KCNC4 KCNN3 KCNQ4 KCTD12 KCTD14 KCTD21 KDELR3 KDM7A KHNYN KIF21B KIF3A KIRREL3 KISS1 KLF11 KLF9 KLHDC2 KLHL28 KLHL35 KLHL5 KMT2A KMT5B KRT19 LAMA4 LAMC1 LAMP3 LANCL1 LARGE2 LARS1 LAT2 LBH LCP1 LDLR LGALS3 LGALSL LGMN LGR4 LHFPL2 LIMCH1 LIMD2 LIMK1 LIPG LIPH LITAF LLGL2 LMCD1 LMO2 LMTK3 LNPEP LONRF1 LOX LOXL1 LOXL2 LOXL4 LPAR2 LPCAT4 LPP LRATD2 LRBA LRP10 LRP3 LRP4 LRP5 LRP8 LRRC3 LRRC49 LRRC75B LTBP3 LY75 LYRM1 MACROD1 MADD MAFF MAGED2 MAGI1 MAML2 MAN2A1 MAOA MAP3K20 MAP3K21 MAP3K5 MAP3K7CL MAP4K2 MAP4K3 MAP4K5 MAPKBP1 MAPRE3 MAPT MARVELD2 MATN3 MBP MBTPS2 MCC MCTP2 MDK MEIS3 METRNL METTL15 MFGE8 MGAT5 MGLL MIA3 MIB1 MICAL1 MICAL2 MID2 MITD1 MLLT3 MLYCD MMD MMP11 MMP19 MORN4 MPDZ MPZL2 MPZL3 MR1 MSMO1 MSN MSRB3 MSX2 MTMR4 MYADM MYH9 MYO1D MYO6 MYO7A MYORG MYRF NADSYN1 NAGS NALCN NAMPT NBAS NBR1 NECAP2 NECTIN2 NEK3 NES NFATC1 NFATC4 NFE2L1 NFE2L3 NFKB2 NFKBIA NGF NINJ1 NINL NIPA1 NIPSNAP1 NKX2-1 NKX2-8 NLK NLRP1 NLRP2 NLRP3 NLRX1 NME7 NMNAT2 NMT2 NNMT NOTCH3 NPR1 NR1H3 NRCAM NRIP1 NRP2 NSUN7 NTN1 NUAK2 NUDT12 NUDT22 NUMA1 NUP210 NYNRIN OAS1 OCLN OLFML2A OPTN OSBP OSTF1 OXTR P2RX4 PAAF1 PACSIN3 PAK1 PAM PANK3 PAOX PAQR5 PAQR8 PARP11 PARVA PAX9 PBX1 PBX4 PCDH1 PCDHB11 PCED1A PCK2 PCSK9 PDE11A PDE4D PDE7B PDGFA PDGFB PDGFD PDGFRB PDIA4 PDLIM5 PDZD2 PELI1 PER1 PEX19 PFDN2 PGM2L1 PGPEP1 PHACTR1 PHF21A PHLDA1 PHLDB1 PIAS3 PICALM PIGK PIK3C2B PIK3CD PIK3IP1 PIM1 PITPNM1 PJA2 PLA2G4A PLA2R1 PLAAT3 PLAC1 PLAT PLCB1 PLCB2 PLCD1 PLD1 PLEKHA2 PLEKHA7 PLSCR4 PNMA2 PNPLA2 POGLUT3 POLD4 POLK POLR3D POMGNT1 POU2F2 PPARA PPARD PPARG PPFIBP2 PPIC PPM1J PPM1K PPM1M PPP1R26 PPP1R3B PPP1R9B PPP2R5B PRDM10 PRDX5 PRKAR2B PRKD2 PRKX PROCR PROS1 PRR36 PRRC1 PRSS12 PRXL2A PSD4 PTGES PTGR2 PTGS1 PTK6 PTP4A3 PTPN13 PTPN6 PTPRH PTPRJ PTPRM PTPRS PWWP2B PXYLP1 PYCARD RAB11FIP1 RAB11FIP5 RAB27A RAB37 RAB39A RAB6A RAB8B RAC2 RAD50 RALGAPA1 RALGDS RAPGEF3 RAPGEF5 RARG RASA1 RASA3 RASD2 RASSF2 RBM7 RBMS3 RCN1 RDH10 RDH11 RECK REEP3 RFX3 RHBDD1 RHOBTB1 RHOBTB3 RHOT1 RNF10 RNF141 RNF145 RNF168 RNF208 RNF214 ROBO2 RPH3AL RPS6KA2 RPS6KA3 RRAS RSF1 RTN2 RUMY2 RUMY3 RUMY4 RUSC2 RYK SACK1H SALL2 SAMD12 SAMD8 SBF2 SBNO2 SCAMP1 SCARF1 SCIN SCRN2 SDC3 SDC4 SDHAF4 SEC23A SEC24D SEC63 SEL1L SEL1L3 SEMA3F SEMA4B SEMA4F SEMA4G SEMA6D SEPTIN5 SERGEF SERINC2 SERPINB9 SERPIND1 SERPINE1 SERPINH1 SETD5 SGTB SH3BP1 SH3BP5 SH3PXD2B SH3RF3 SHANK2 SHISA3 SIDT1 SIDT2 SIM2 SIPA1 SIRT3 SIX3 SLC11A2 SLC16A5 SLC19A2 SLC22A15 SLC25A23 SLC25A37 SLC27A1 SLC2A4 SLC36A4 SLC37A2 SLC37A3 SLC38A4 SLC39A10 SLC41A2 SLC43A1 SLC43A2 SLC44A2 SLC46A3 SLC4A7 SLC50A1 SLC52A3 SLC66A3 SLC67A1 SLC6A6 SLC9A7 SLCO4C1 SLFN13 SLITRK4 SMAD3 SMARCA1 SMIM29 SMPD1 SMURF2 SNAP91 SNUPN SNX2 SNX6 SOS2 SOX12 SOX6 SP6 SPATA20 SPG21 SPINT1 SPOCD1 SPTBN2 SPTLC2 SQOR SREBF2 SRI SRP54 SRRM3 SSH3 SSPN ST14 ST3GAL1 ST3GAL6 ST8SIA4 STAP2 STARD10 STAT5A STEAP2 STIM1 STING1 STK17B STK39 STXBP2 SUCLG2 SUCO SUN3 SUPT3H SUSD3 SUSD5 SYNE3 SYT17 SYT9 SYTL3 TAF10 TAF1D TAOK3 TBC1D1 TBC1D16 TBL1X TC2N TCEA3 TCF20 TCF4 TCP11L1 TDRKH TDRP TECPR1 TENM3 TENM4 TENT2 TESMIN TEX14 TFCP2L1 TFF2 TFPI TGDS TGFA TGFB1 TGFB1I1 TGFBI THBD THSD4 TIPARP TIRAP TKFC TLCD5 TLN1 TM4SF1 TM7SF2 TMBIM1 TMC6 TMC8 TMED5 TMED9 TMEM121 TMEM123 TMEM134 TMEM135 TMEM150C TMEM154 TMEM156 TMEM167B TMEM181 TMEM192 TMEM218 TMEM25 TMEM38A TMEM41B TMEM50B TMEM92 TMPRSS15 TMPRSS3 TMSB4X TMT1A TMTC2 TMTC4 TNFAIP8 TNFRSF10B TNFRSF10D TNFRSF14 TNFRSF1A TNFRSF1B TNFRSF21 TNFSF10 TNFSF12 TNIK TNIP1 TNK1 TNNT1 TOM1L1 TOP6BL TP53I11 TPCN1 TPD52L1 TPO TRAK1 TRIM2 TRIM21 TRIM22 TRIM44 TRIM5 TRPM4 TRPT1 TSEN15 TSG101 TSPAN3 TSPAN8 TSPAN9 TTC28 TTC9C TUBE1 TUBG2 TUBGCP2 TXNDC15 TXNIP UBE2H UBE2L6 UBTD2 UBXN1 UCP2 UEVLD UGCG UNC93B1 USF3 USP25 USP28 USP44 UVRAG VAMP8 VAT1 VCL VEGFB VHL VIPR1 VPS16 VPS54 VSIG10L VSIR VSTM2L WARS1 WBP2 WDFY1 WDR41 WHAMM WIPI1 WNT3 XAF1 XPOT XRRA1 YAP1 YIF1A YPEL3 ZBTB18 ZCCHC2 ZDHHC24 ZFP28 ZFP36 ZFYVE9 ZG16B ZMAT3 ZNF217 ZNF329 ZNF341 ZNF354A ZNF439 ZNF486 ZNF506 ZNF514 ZNF516 ZNF525 ZNF558 ZNF717 ZNF844
Column: Table_5.XLSX-overlap_KO_vs_AKT-OVLPdn
Caption: 4975 DEG genes, including 2216 upregulated and 2759 downregulated genes (Supplementary Figure 4C and **Supplementary Table 5**)  Click here for additional data file

Paper: PMC7817781 (part 1 of 3)
